Source: Rummagene, which extracts columns of genes from supplementary tables. Genes are given as human symbols even where the study used another organism, and not in the table's order.

Genes (110): B4GALT1, CXCR3, IFNG, VCL, ST6GAL1, TJP3, JUN, HCAR2, FFAR2, CLDN4, PTGS2, SLC9A3, IL1A, FABP2, APOE, ANGPTL4, MAGI3, MAPK1, SNAI1, FOS, GOT1, CXCL5, IL4, MGAT4B, GPT, F11R, CCR6, ITCH, CLDN1, PTGER3, NFKB1, PPARG, IL10, IL24, TLR5, IRAK1, IL5, CXCL1, RELA, IL1B, ACTB, OCLN, CXCL10, IL12B, IL6, SLC19A2, CD2AP, RORA, IL12A, CYP7A1, CXCL8, CPSF2, TJP2, IL11, LEP, IL17A, CXCR6, SLC26A3, TLR2, TNF, GPBAR1, NR1H4, IRAK4, MGAT3, IL2, IKBKE, PALS1, ENO1, IL22RA2, CDK4, PGP, TGFB1, PDCD6IP, TLR4, CCL2, VEGFA, GLP1R, MUC1, MAPK14, HK2, SLC19A3, MUC2, PLIN2, DEFB4A, MT-CO1, HNF4A, LPA, BCL10, CLDN14, TJP1, PRKCZ, TAB2, SLC5A8, ACTC1, CNKSR3, MYD88, DUOX2, CGN, HDAC3, CDKN1A, CXCL6, IL18, CCL20, LDHA, JUP, CLGN, FOXP3, PARD6B, MGAT4A, TLR6
Column: IMO2-3-e70121-s002.xlsx-S1-Unnamed_3

Genes (110): SNAI1, DEFB4A, ACTB, MAGI3, CCL2, CLGN, IL10, SLC19A2, TNF, B4GALT1, CXCL10, VEGFA, JUP, TLR6, PALS1, HCAR2, TJP1, ITCH, ENO1, LPA, IL12B, APOE, CXCL6, IL12A, OCLN, CXCL8, MUC2, PARD6B, PTGER3, TLR5, PDCD6IP, TJP3, CDKN1A, CCR6, PLIN2, SLC5A8, IFNG, HNF4A, LDHA, TLR2, GLP1R, TLR4, NR1H4, MAPK14, FOS, SLC19A3, CYP7A1, VCL, CXCR6, PGP, IL2, GOT1, IL1B, LEP, TGFB1, CDK4, CLDN14, IL11, IL18, IL5, CCL20, ACTC1, PPARG, RELA, MYD88, CD2AP, CXCL5, IL6, FOXP3, CPSF2, TJP2, BCL10, GPT, CLDN1, GPBAR1, PRKCZ, MAPK1, IL4, CNKSR3, DUOX2, SLC9A3, SLC26A3, IL1A, IRAK1, HTR1A, HK2, HDAC3, IRAK4, IKBKE, RORA, CLDN4, JUN, MGAT4B, IL17A, IL22RA2, CGN, F11R, TAB2, CXCR3, PTGS2, FABP2, CXCL1, MGAT4A, FFAR2, MUC1, IL24, NFKB1, ST6GAL1, ANGPTL4, MGAT3
Column: IMO2-3-e70121-s002.xlsx-S1-Unnamed_4

Genes (76): HYAL2, MPI, PAPSS2, HAL, ALAS1, UGDH, B4GALNT1, FUT8, NFS1, CHIA, DOLK, BCAT2, PIK3C3, CYP2D6, ACAT2, HPRT1, LIAS, GGT7, OTC, PLA2G10, PNPO, RFK, A3GALT2, GALNTL6, SHMT2, SDS, CYP46A1, MDH1, AGPS, MT-ND1, CS, ACSS1, ACACA, GADL1, GOT1, GPD1L, OGT, ACAA2, MGAM, ELOVL6, TAT, PAH, MTR, CYP1A2, DHFR, GATM, OXSM, CYP1A1, BCO1, CYP11A1, HK3, NEU1, PANK1, TDO2, FDFT1, HMGCS1, GALM, PIGA, DGLUCY, POMT1, XYLT1, CAD, SPTLC1, CDO1, GPI, AASS, ASPDH, GLUD2, DAO, GUSB, GCH1, PCYT2, B3GNT5, NUDT9, GLYCTK, CTH
Column: IMO2-3-e70121-s002.xlsx-S2-Unnamed_2

Genes (73): ADH1A, ACSS2, GOT2, PAPSS1, B3GALT4, NTPCR, HADHB, GLS2, XYLT2, KL, GALNT5, G6PD, MGAM2, BCAT1, B4GALT1, ADPRM, QPRT, B3GALT1, EOGT, UGT2A1, GAD1, MDH2, GLUD1, IMPDH1, LIPT2, SPTLC2, ALDH7A1, PANK4, NAT2, B3GALNT1, PMM2, IDO1, ALDH2, MTM1, COQ2, ALAS2, PLPP1, GPD1, ACACB, CHIT1, DDC, POMT2, HSD17B12, ASS1, CYP17A1, SHMT1, DHFR2, PIGH, CYP39A1, CTH, DHODH, ACAT1, HLCS, GGT6, SELENOI, CYP2C9, NEU3, MT-ND2, UROC1, HMGCS2, ALPL, DPAGT1, ACLY, HK1, PDXK, HYAL1, SDSL, PLA2G2D, GALK1, CBS, SQLE, ACP5, GAMT
Column: IMO2-3-e70121-s002.xlsx-S2-Unnamed_3

Genes (76): B4GALT2, POFUT1, CS, ACO2, MT-ND3, ALPI, BTD, SPTLC3, NEU4, AADAT, PGLS, COQ3, B3GALT2, GAD2, CEPT1, BPNT1, EARS2, GAA, GPD2, HMGCL, CYP2D7, ALPL, GBGT1, GGT1, TAT, GALNT17, NAPRT, IL4I1, HADH, SCLY, PDXP, IMPDH2, ST3GAL2, MCAT, B4GALT7, HSD3B7, PLPP3, SPAM1, UMPS, PMM1, CKM, ADH1B, NUDT5, ACSS3, ACAA1, MTMR1, HK2, BCAT2, MTHFD1L, LSS, ACP1, UGT2A1, STS, PDHA2, LIPT1, PIGC, IDO2, NAT1, LOC102724560, CYP3A4, UGT2A3, ASL, GLUL, GLS, ALG5, AMDHD1, POMGNT1, HEXA, GALT, AOC3, HACD2, AGXT, HMGCS1, PANK3, PLA2G2E, ALDH3A2
Column: IMO2-3-e70121-s002.xlsx-S2-Unnamed_4

Genes (75): CNDP1, HMGCLL1, B3GALT5, MT-ND4, ACAA2, KYAT3, PIGQ, CYP1B1, CYP51A1, ALG13, CH25H, NEU2, A4GALT, ACO1, PNP, COQ6, GANC, PDHA1, GLUD2, PHOSPHO2, PLA2G3, ADH1C, ALPP, UGT2B17, MTMR2, FTCD, HYAL4, ARG2, DDO, HACD1, BHMT, CYP2A6, MTHFD1, CSAD, CMPK1, FASN, B4GALT1, ALDH1B1, BCKDHA, IL4I1, GMPS, ACP2, GMPPB, HADHA, OGDHL, GGT5, B3GALT6, GRHPR, ACO2, H6PD, GPAM, PLPP2, CYP2C9, BPNT2, HKDC1, GALNT11, KDSR, HEXB, EPRS1, B4GALT3, PCYT1B, HMGCS2, CPS1, PGM1, UGT2A3, ST3GAL1, POFUT2, GALE, BCAT1, PANK2, CKMT1A, SULT2B1, AFMID, AOC2, ALPI
Column: IMO2-3-e70121-s002.xlsx-S2-Unnamed_5

Genes (76): OXSM, IDH1, GADL1, HACD4, ALAD, PPCS, PLA2G2F, TPMT, HMGCR, MT-ND4L, BHMT2, UGT2B17, CA13, SUOX, PGM2, HYAL3, CMPK2, FLAD1, SELENOI, ST8SIA5, HADHB, B3GNT2, SI, OXCT1, PAH, NAGK, GLUD1, B4GALT2, UGP2, MTMR3, MTHFD2, ALDH7A1, COQ5, XDH, FUT1, GPAT2, GCK, CKMT2, ADH7, TM7SF2, NMRK1, CYP3A4, BCKDHB, MFNG, HDC, ASNS, GLYCTK, GMPPA, ALPP, ACO1, PCYT1A, EHHADH, UGT2B11, GLA, HPD, PDHB, GSTA5, PGD, CERS2, GALNT12, AOX1, MAOB, B3GAT3, CARNS1, KMO, CYP21A2, GLB1, ARG1, GGCT, OGDH, PIGP, ALG14, ALPG, CYP7B1, ECHS1, KYAT1
Column: IMO2-3-e70121-s002.xlsx-S2-Unnamed_6

Genes (73): DLAT, HMBS, LFNG, PRPS1L1, MTHFD2L, TXNRD1, UGT2B28, DBT, HADH, NME6, DHFR, ACAT2, CHPT1, CA1, ENPP1, IDH2, HACD3, CKB, EXTL2, CNDP2, CHST6, UGT2B11, OXCT2, CHAC1, B3GALT5, HGD, GUSB, PLA2G12A, OLAH, MAOA, GMDS, SQOR, COQ7, XDH, PPCDC, CYP7A1, PSAT1, CERS3, ALDH9A1, NIT2, ADO, NMRK2, FUT2, NOS1, ADH4, KYNU, PGAM1, HSD3B1, AOC1, MVK, DPM1, GPI, GPAT4, FMO1, GSTA2, UGP2, ALPG, MTMR4, GALNT13, MECR, ST3GAL5, DLST, PGM1, MT-ND5, MSMO1, ECHS1, HEXA, RPE, CSGALNACT1, PGM3, PIGY, B4GALT3, MTR
Column: IMO2-3-e70121-s002.xlsx-S2-Unnamed_7

Genes (69): ADH5, PLA2G12B, UGT2B28, NT5C2, GSTA4, IDS, HAAO, TECR, CHAC2, ALDH2, GSTZ1, GPT2, ITPA, HEXB, SHMT2, ETHE1, GFUS, ALDH3B1, GPAT3, FMO2, CSGALNACT2, PMVK, CEPT1, PFKM, RPEL1, MTMR8, GALNT14, IDH3B, UROS, NOS2, B4GALT4, NME7, CA6, PGM2, PRPS2, HEXA, PPT1, TXNRD3, PGAM2, ACADS, ST8SIA1, UGT1A6, NSDHL, RFNG, ACP1, MT-ND6, ACAT2, AKR1B1, ENPP1, UAP1, CERS6, ST3GAL3, GGT7, DLD, HADHA, ACSL6, CKMT1B, HSD3B2, NQO1, DPM2, FUT3, ACAT1, EXTL3, ABAT, GCDH, ENPP3, CYP27A1, DHFR2, MAT2B
Column: IMO2-3-e70121-s002.xlsx-S2-Unnamed_8

Genes (72): IDUA, AZIN2, ALDH3B2, PFKP, ACSM1, PGAM4, ACMSD, GGT6, PPT2, B4GALT1, PLA2G10, FMO5, NT5C1A, HSD17B7, IDH3G, BLVRB, SRD5A1, MVD, ACADS, MCEE, B3GNT7, ADH6, GALNT16, HK3, SRM, PKM, B3GAT1, FAH, SLC33A1, SHMT1, PLA2G1B, UGT1A6, ALDH3A2, PIGL, FPGT, HEXB, ST3GAL3, UROD, CERS1, CES1, DPM3, MTMR6, EHHADH, AGPAT1, TXNRD2, OPLAH, PECR, ACSL4, PRPS1, EXTL1, UAP1L1, FPGS, HADHA, AKR1B10, MAT1A, NDUFS1, TPK1, CYP8B1, NOS3, HEXD, MPST, ENPP3, UGT1A4, CA7, GPT, CHSY3, NME2, ACAT1, GGCX, ACADM, GSTO2, TKT
Column: IMO2-3-e70121-s002.xlsx-S2-Unnamed_9

Genes (72): UGT1A1, COASY, GCLC, GLS2, IDH3A, GART, NME4, CA12, INMT, HK1, MAT2A, SMS, NDUFS2, AGXT, PLA2G5, TYR, PFKL, GBA3, CHSY1, FMO3, EHHADH, GALNT15, AKR1A1, FCSK, IDI1, MAN2C1, B4GALT2, NAGA, EXT1, AGPAT2, ALDH1A3, ALDH1B1, ACSL1, GGT1, EBP, HADHA, MTMR7, PKLR, DHRS3, ST6GALNAC3, ACSM2A, NT5C1B, BPGM, PCCA, CHST1, CES2, VKORC1, ECHS1, ST3GAL4, PLA2G2D, GSTM4, CERS4, ARSB, BDH1, SCD, ABHD17A, PPAT, ALG1, ACADM, TKTL2, GNE, B3GAT2, CPOX, AGMAT, AK7, SRD5A2, GGH, UGT1A4, TST, OGDHL, AKR1D1, PIGW
Column: IMO2-3-e70121-s002.xlsx-S2-Unnamed_10

Genes (71): AKR1C4, ALDH3A1, SRD5A3, GALNT18, FUT1, CHST10, HPSE, FMO4, BDH2, PPOX, GPLD1, B4GALT3, HK2, PLA2G2A, RENBP, ST6GALNAC4, AK4, OGDHL, PAPSS2, ACOX3, TH, ECHS1, TKTL1, ABHD17B, SMOX, EHHADH, ACSL5, CERS5, AASDHPPT, GCLM, GLS, PHGDH, ACACA, CA5B, AGPAT5, IDI2, ST3GAL3, DHRS4, MTMR14, UGT1A1, NT5C, CHPF, EXT2, ATIC, ACSM4, ODC1, UGT1A3, NDUFS3, PCCB, ENOSF1, FBP1, AGXT2, GSTT2, MAN2B1, TKFC, ALDH7A1, GYS2, ABO, VKORC1L1, NME1, IVD, SCD5, DHCR24, PTS, PLA2G2E, UGT2A1, ALG2, AMD1, OGDH, GART, GGT5
Column: IMO2-3-e70121-s002.xlsx-S2-Unnamed_11

Genes (68): CHST2, PLA2G3, PFAS, NME3, AKR1C2, GLUL, MMUT, ALG11, ABHD17C, GYS1, FECH, NANS, FADS2, ASAH1, FDPS, PLA2G2C, LCLAT1, FTCD, GCDH, UGT1A3, VNN1, FUT9, BAAT, ST6GAL1, UGT2B10, HPSE2, SPR, ST6GALNAC5, GSTT1, GK2, GSS, MAN2B2, SRM, NDUFS4, ACSM5, CHPF2, DCT, ECHS1, HPD, NT5M, AK5, SLC27A5, SC5D, ACOX1, ALDH9A1, FUT2, TALDO1, PSAT1, ACADSB, AOC3, HADH, GALNTL5, PAPSS1, ASS1, FBP2, GOT1, ACSL3, UGT2A3, ACACB, HK3, OGDH, HKDC1, B4GALT1, PIGM, NDST1, CA14, CYP2C19, PI4KA
Column: IMO2-3-e70121-s002.xlsx-S2-Unnamed_12

Genes (67): SGSH, AKR1B1, UGT1A9, HAO2, ELOVL5, HIBCH, MANBA, MBOAT1, GALNT10, LAP3, HADHA, ALG3, ACYP2, PAICS, ACAD8, ALDOC, PLA2G4E, GGPS1, ACSBG1, ACAT2, DHRS4L2, GOT2, NME1-NME2, PLA2G2F, AOC2, PSPH, NDST2, ST6GALNAC6, ASAH2, ACSM3, GSTM3, GK, CA9, GYG1, GLUD2, ASL, UGT2B17, COX10, ST3GAL1, B4GALT2, CYP2B6, DLST, MTFMT, DHCR7, PI4KB, CHST4, HK1, AK2, NT5C3A, PIGX, SMS, DSE, VNN2, ASPA, RPIA, SEPHS2, AMACR, AKR1C3, NDUFS5, FUT4, ST6GAL2, NANP, UGT2B10, TYRP1, ACADS, ELOVL1, GCK
Column: IMO2-3-e70121-s002.xlsx-S2-Unnamed_13

Genes (67): HADHA, ALDH2, HAO1, AMT, MGST1, ADSS1, ELOVL2, PIGV, ACADM, ST3GAL1, PLA2G4A, ACSM2B, DERA, MTAP, ST3GAL3, GLUD1, GYG2, PLA2G12A, HK2, AKR1B10, AK9, HGSNAT, PDSS1, CHST11, ADSL, AK1, GLB1, ALG9, B4GALT3, MGAT5B, HNMT, AMD1, ST3GAL2, CYP3A5, ACYP1, UGT1A9, ALDOA, DDC, EHHADH, MBOAT2, FADS1, UGT2B7, DHRS9, ACSBG2, ACACA, NDUFS6, ACAT1, PI4K2A, SEPHS1, NT5C3B, CA3, GCAT, UGT2B11, ACOX2, ANPEP, COX15, CYP11B1, DLD, LIPA, GPAM, NDST3, G6PC1, TAT, GALNT2, NPL, ENGASE, ACER2
Column: IMO2-3-e70121-s002.xlsx-S2-Unnamed_14

Genes (65): ACSM6, UGT1A10, IL4I1, PDSS2, RBKS, NDST4, CEL, PNPT1, SUCLG1, GALNT3, HKDC1, MMAB, DBH, CPS1, ACADL, ATIC, PIGN, UGT2B28, AGPAT3, ALDH2, ALAS1, RDH8, ADSS2, CA5A, CAT, NDUFS7, UGT2B7, ALDOB, ELOVL2, JMJD7-PLA2G4B, ST8SIA1, AOC1, ELOVL3, ST3GAL2, ECHS1, GBE1, CBR1, ACER1, EHHADH, HSD17B4, GSTA5, MAOB, PSTK, MGST3, PLA2G12B, FUCA1, BCAT2, GPAT2, NAGLU, ACACB, NT5C1B-RDH14, G6PC2, HEXA, B3GLCT, ALG12, HYKK, MTR, CMAS, CYP11B2, PI4K2B, B4GALT4, ALDH3A2, MRI1, CHST12, POMGNT2
Column: IMO2-3-e70121-s002.xlsx-S2-Unnamed_15

Genes (64): PIGB, ELOVL4, MAOA, POGLUT1, GALNS, ALDH1B1, ACER3, L2HGDH, MLYCD, AGPAT4, UGT1A10, CYB5R1, UGT1A8, PLA2G1B, GOT1, RDH10, AK8, SUCLG2, G6PC3, B3GALNT2, HEXB, SMOX, ACOX3, NDUFS8, TPI1, ALG6, BCAT1, ADSL, SOAT2, PNMT, ECHS1, TYMS, GSTA2, AKR1C3, PLA2G4B, GLCE, UGT1A6, AKR1D1, GPAT4, PHYKPL, CA8, NT5E, SCP2, CHST13, GALNT1, SACM1L, ENTPD3, PYGL, FUT9, FUCA2, APRT, HMOX1, SEPSECS, HPD, GRHPR, PFKM, APIP, GSTP1, DHDDS, ALAS2, ACADSB, HADH, ALDH3A2, PGM1
Column: IMO2-3-e70121-s002.xlsx-S2-Unnamed_16

Genes (61): ENOPH1, GPAT3, DEGS1, PIPOX, QDPR, GALNT6, GOT2, NUS1, PFKP, NDUFV1, ASPNAT, UGT1A8, MIF, GAPDH, ACAT2, MAOB, ALDH7A1, CHST3, AKR1C4, GSTM1, FUT4, HS2ST1, RDH11, GSTA4, ALDH1B1, NMNAT3, ELOVL5, AGA, CYB5R3, GNPAT, ALDH3B1, GLB1, PLA2G4C, ENTPD8, PGM2, CA2, GAD1, ALDH1L1, DPYD, ACADVL, NT5C2, ACOT8, PLA2G5, HMOX2, PGP, PIGF, GXYLT1, ABAT, COMT, ALG8, PYGM, HADH, UGT1A5, SUCLA2, UGT1A4, ALDH2, ACOX1, SOAT1, THTPA, POMK, INPP5F
Column: IMO2-3-e70121-s002.xlsx-S2-Unnamed_17

Genes (62): ACAT1, CA4, GAD2, ELOVL6, GSTM5, NT5C1A, PLA2G4D, GXYLT2, FUT5, AGXT, UGT1A1, PLA2G2A, UGT2B15, HADHA, ALDH3B2, GALNT4, LRTOMT, PIGO, ALDH7A1, CYP2R1, CYB5R2, FNTA, MARS2, ENTPD1, ALDH3A2, ASH1L, LCT, RDH12, ALDH9A1, PRPS1L1, RIMKLB, PCCA, BLVRA, GCDH, HS6ST1, ADI1, DEGS2, GPT2, PFKL, ALG10, HSD11B1, MAOA, ALDH1L2, UGT1A5, GLYAT, BAAT, GSTO2, NDUFV2, PCBD2, CHST7, SDHA, PYGB, GNS, ADPRM, DPYS, GBA1, HSD17B10, CRPPA, NMNAT1, AGPAT1, GAPDHS, PIP5K1C
Column: IMO2-3-e70121-s002.xlsx-S2-Unnamed_18

Genes (57): GPAA1, ALDH3B1, PCBD1, PRPS2, HSD11B2, UGT1A7, ACSL6, GSTM4, GALNT9, PGK2, NDUFV3, FBP1, COLGALT1, AOC3, CHST15, PLA2G4F, SDHB, DOT1L, AGPAT2, FNTB, GLUL, MGST2, CYB5R5, ELOVL7, MAOB, MTHFR, TAT, PIP5K1A, AGL, LALBA, HEXA, SGMS1, FKTN, GPT, ALDH9A1, RDH16, UPB1, BLVRB, UGT1A3, ACAA1, NT5C1B, ALDH1A3, NMNAT2, CANT1, KYAT3, RIMKLA, ABAT, PLPP1, ALG10B, PLA2G2C, FUT6, HS6ST2, UGT2B15, ALDH1B1, PCCB, GBA2, CYP27B1
Column: IMO2-3-e70121-s002.xlsx-S2-Unnamed_19

Genes (57): AKR1C1, HS6ST3, UST, SDR16C5, SDHC, UGT2B4, ACOT4, ENTPD4, ALDH3B2, HSD17B12, GSTA1, PLA2G6, IL4I1, ENPP1, NDUFA1, UGT1A7, MAOA, ACOT12, NAGS, ALDH7A1, SGMS2, FUT7, UGT2A1, MTHFS, GALNT7, AOC2, FBP2, FOLH1, ALDH5A1, SHMT2, PLPP3, PLA2G4E, CYP24A1, PRPS1, PGK1, PAH, GSTT2, FKRP, KYAT1, AGPAT5, UGT2B10, ACAA2, PIGK, CYB5R4, GADL1, NT5C, AMY1C, STT3A, ALDH3A1, B4GALT1, ECHDC1, EHMT2, RCE1, HEXB, ACSL4, COLGALT2, PIP5K1B
Column: IMO2-3-e70121-s002.xlsx-S2-Unnamed_20

Genes (54): UGT2A3, HACD2, SMPD1, PGAM1, GALNT8, LCLAT1, GSTM2, AOC3, GLDC, UGT1A9, CYP7B1, UGT2B4, TH, AADAT, RGN, NDUFA2, ACY1, ENPP3, PLOD3, PIP5KL1, AMY2A, ZMPSTE24, STT3B, HADHB, ACOT2, HS3ST1, HK3, PLA2G4A, CARNS1, ENTPD5, RXYLT1, HMGCS1, HSD17B6, ALDH9A1, PLB1, ASPA, EHMT1, SHMT1, PFKFB1, LDHAL6A, UGT2A2, B4GALT2, CHST14, PLPP2, NT5M, SDHD, MCEE, PIGS, GSTT1, ST3GAL6, ACSL1, ALDH1A3, ST20-MTHFS, DNMT1
Column: IMO2-3-e70121-s002.xlsx-S2-Unnamed_21

Genes (51): MBOAT1, HK1, PGAM2, UGT2B17, GLA, ACOT1, FH, LRAT, MIOX, UGT2A2, PLAAT3, B4GAT1, PCCA, GSTA3, CARNMT1, NDUFA3, AMY1A, HMGCS2, IDNK, GAD1, HS3ST2, NUDT12, DNMT3A, RPN1, SULT1E1, CNDP1, OCRL, LDHAL6B, ENTPD6, ACSL5, KMT2A, SMPD2, JMJD7-PLA2G4B, ALDH3A1, MMUT, AOC2, GSTM3, GLDC, LPIN1, ABHD14A-ACY1, NT5C3A, ICMT, ST8SIA1, PFKFB2, PIGT, AMT, POC1B-GALNT4, POMT1, UGT2B7, HACD1, TPH2
Column: IMO2-3-e70121-s002.xlsx-S2-Unnamed_22

Genes (51): PCCB, COXFA4, KMT2D, MGST1, PGAM4, MBOAT2, ALDH3B1, AMT, PFKFB3, INPP5B, UGT1A10, NADSYN1, GAD2, PCYOX1, A4GALT, SUCLG1, HACD4, UGT2B11, RPN2, HK2, DLD, HSD17B1, PLA2G4B, SMPD3, LARGE1, UGDH, POMT2, GLYCTK, ACSL3, CNDP2, LDHA, DPYD, HMGCL, RGN, DNMT3B, ACOT7, TPH1, AMY2B, LPIN3, AKR1B1, C1GALT1, HS3ST3B1, MDH1, PTGS1, GSTO1, CTPS1, DGAT1, PIGU, NT5C3B, ALOX15, FADS2
Column: IMO2-3-e70121-s002.xlsx-S2-Unnamed_23

Genes (51): ENO3, ALDH3B2, ACOX3, CTPS2, UGT2B28, NT5C1B-RDH14, ALDOC, PFKFB4, DPYS, DLD, ABAT, PTGS2, MDH2, AKR1B10, HKDC1, PGAP1, COXFA4L2, INPP5E, NAMPT, HS3ST3A1, HMGCLL1, DAD1, ALDH2, DDC, CARNS1, SUCLG2, AMY1B, HSD17B2, AWAT2, LDHB, MOCS1, SMPD4, MCEE, PLA2G4C, HACD3, GCSH, AHCYL2, CNDP1, LPIN2, KMT2C, B3GALNT1, BAAT, CYP1A2, UGP2, LARGE2, C1GALT1C1, GSTT2B, MGST3, ACSBG1, UGT1A8, AGPAT3
Column: IMO2-3-e70121-s002.xlsx-S2-Unnamed_24

Genes (48): GSTP1, MMUT, NDUFA5, SUCLA2, SYNJ1, AMDHD2, GCSH, UGT1A5, SAT2, MAOB, ALDH3A2, PLA2G4D, KMT2B, ALDH1A3, B3GNT2, POLR1A, TREH, ACOX1, GSTK1, ENPP7, PTGES, PC, TECR, HSD17B6, PIGZ, CYP2C8, CD38, ALDOA, AHCYL1, PNPLA4, GCNT1, UPB1, LDHC, UGT1A6, OXCT1, TUSC3, MOCS2, AKR1A1, TIGAR, ALDH5A1, PFKM, HS3ST5, ACSBG2, NT5E, ENO2, AGPAT4, PLPP5, DAO
Column: IMO2-3-e70121-s002.xlsx-S2-Unnamed_25

Genes (46): KMT2E, LDHD, PTGES2, UGT2B15, ENO1, GPHN, HYI, ALDH3A1, GCNT3, KHK, GSTM1, AHCY, HPGDS, ALDH1B1, B3GNT3, HIBCH, SYNJ2, PGM1, ALDOB, CYP2C9, ACAA1, MAOA, PLA2G4F, OXCT2, CPT1A, DDOST, ACOT4, AGXT2, PIGG, PNP, PLPP4, PCK1, NDUFA6, CRYL1, PLPP1, SAT1, POLR1B, BST1, CERK, UGT1A4, HSD17B7, RPE65, PFKP, GLUD2, GNPNAT1, ALDH6A1
Column: IMO2-3-e70121-s002.xlsx-S2-Unnamed_26

Genes (45): NSD1, UGT1A1, ACOT2, FBP1, PCK2, SORD, PTGES3, PGM2, B3GNT4, AACS, NDUFA7, UGT1A7, ADH1A, ALDH7A1, EPHX1, RPE, ENO4, PIK3CA, GATM, GSTM5, MAOB, GLUD1, RDH5, GLYCTK, DGKZ, DOLPP1, NADK, HIBADH, BCAT2, CYP2C19, PFKL, HSD17B8, LDHAL6A, HADHA, PLA2G6, CPT1B, HPRT1, PLPP3, GNPDA1, GCNT4, ALDH2, PLPP1, GLO1, MOCOS, POLR1H
Column: IMO2-3-e70121-s002.xlsx-S2-Unnamed_27

Genes (44): ADH1B, PIK3CD, HSD17B12, PDHA2, BDH1, CYP2J2, CYP2B6, PLPP3, MOGS, FBP2, PLB1, EHHADH, IMPDH1, PKM, DGKD, RPEL1, ALDH4A1, PLPP2, HK3, ALDH6A1, CPT1C, ALDH9A1, NDUFA8, MAOA, MGST2, BCAT1, POLR1F, LDHAL6B, GNPDA2, GAMT, GCNT2, MGAM, HAGH, ST3GAL1, ACOT1, ALDH3A2, UGT2B4, CBR1, NADK2, UGT1A3, AKR1B1, NSD2, HOGA1, AOX1
Column: IMO2-3-e70121-s002.xlsx-S2-Unnamed_28

Genes (42): POLR1E, LPIN1, MGAM2, GLUL, CPT2, UGT2A2, AFMID, GRHPR, PKLR, NDUFA9, ECHS1, IMPDH2, DGKI, ACOT7, SULT2A1, PFKM, ALDH2, CYP2E1, ALDH1A2, AKR1B10, ST3GAL2, NSD3, CHDH, ALDH1B1, PLAAT3, ADH1C, PDHA1, PIK3CB, BDH2, NNT, LDHA, NOS1, CYP1A1, GANAB, HK1, UGT2B10, GSTA1, CBR3, AGXT2, PLPP2, GFPT2, XYLB
Column: IMO2-3-e70121-s002.xlsx-S2-Unnamed_29

Genes (38): ST6GALNAC1, PDHA2, ALDH3A2, CAD, GCLC, LDHB, CYP1A2, AKR1B1, UGT1A9, POLR2A, SETD1B, ALDH1A1, GSTM2, ADH7, ALDOC, THEM4, HK2, PFKP, PDHB, LPCAT4, PRXL2B, SGPP1, CYP3A4, NOS2, GAA, ACADM, PIK3CG, GUSB, ME2, GFPT1, MAN1B1, NNMT, ALDH7A1, DGKA, NDUFA10, ECI1, NME6, LPIN3
Column: IMO2-3-e70121-s002.xlsx-S2-Unnamed_30

Genes (39): ME3, PTEN, MAN1A2, DGKE, UXS1, ALDOA, NOS3, CYP26A1, NME7, NDUFAB1, CYP3A4, CYP3A5, DLAT, ALDH9A1, LPIN2, ADH4, PFKL, MLYCD, GSTA3, ENPP6, UGT2B7, ALDH1B1, B3GNT6, LDHC, HKDC1, SETD1A, GCLM, CYP2A6, SGPP2, AKR1B10, PDHA1, ECI2, THEM5, BHMT, AOX1, GANC, GLS2, POLR2B, TBXAS1
Column: IMO2-3-e70121-s002.xlsx-S2-Unnamed_31

Genes (34): CYP2E1, POLR2C, SI, MAN1C1, PDHB, NDUFA11, CYP4A11, SETD2, B4GALT5, GLS, ALDH7A1, CYP26B1, UGT1A10, GSS, ARG2, DMGDH, GSTO1, ADH5, ALDOB, GCK, INPP5D, PLPP5, SPHK1, ACAT2, DCXR, AOX1, NME2, CYP3A7, ENPP2, DGKB, ALDH6A1, CDA, ME1, PTGDS
Column: IMO2-3-e70121-s002.xlsx-S2-Unnamed_32

Genes (32): ALDH9A1, NDUFA12, SORD, CYP3A7-CYP3A51P, ARG1, INPPL1, CDO1, TYMP, DGKH, MAN1A1, G6PC1, SPHK2, GDPD3, SETD3, UGT1A8, HPGDS, TPI1, GSTT2B, DLAT, NME4, ASMT, GPI, CPS1, PLPP4, CYP4A22, CYP2F1, POLR2D, ADH6, PC, CYP26C1, ACAT1, PIPOX
Column: IMO2-3-e70121-s002.xlsx-S2-Unnamed_33

Genes (31): GDPD1, CYP1A1, AOX1, GOT1, PIK3C2G, SARDH, MDH1, SETD7, TKFC, GFPT2, DPYD, DLD, CYP2E1, POLR2E, GSTK1, DGKZ, NDUFA13, NME1, ADH1A, UGT1A5, DHDH, MGAT1, G6PC2, AKR1C3, AANAT, DGKG, OAT, PGM1, SGPL1, TPO, CYP2S1
Column: IMO2-3-e70121-s002.xlsx-S2-Unnamed_34

Genes (30): PGM2, MAN2A1, PIK3C2A, ADH1B, GFPT1, POLR2F, NDUFB1, TMEM86B, MDH2, AOX1, DPYS, DGKQ, CYP1A2, GOT2, CRPPA, UGCG, PYCR3, DGKD, KMT5A, AKR1C1, G6PC3, CYP1A1, LDHAL6A, NME3, UGT2B15, GNMT, HPGDS, PTGIS, ACSF3, CYP3A4
Column: IMO2-3-e70121-s002.xlsx-S2-Unnamed_35

Genes (30): ADH1C, ABAT, NDUFB2, PLD1, CYP2A6, DGKK, PIK3C2B, NME1-NME2, UGT1A7, UGP2, CYP1A2, PYCR2, ALOX5, FAHD1, CYP1B1, LDHAL6B, MAN2A2, UPB1, POLR2G, FH, PPAT, DGKI, PGM2L1, SETDB1, CBS, NAT8, DHDH, MPST, GBA1, ADH1A
Column: IMO2-3-e70121-s002.xlsx-S2-Unnamed_36

Genes (28): ADH7, INPP4A, PYCR1, POLR2H, CYP2A13, ADH1B, CYP2A6, MIF, LOC102724560, LDHA, AGXT2, UGDH, TST, PCK1, SETDB2, AK9, PLD2, GPI, CYP1B1, CYP19A1, LTA4H, NDUFB3, DGKA, CHPT1, CYP2B6, UGT2B4, GBA2, MGAT2
Column: IMO2-3-e70121-s002.xlsx-S2-Unnamed_37

Genes (26): CYP4F2, CEPT1, ADH4, PLD3, PRODH, CYP2C8, LDHB, ENTPD3, ADH1C, DGKE, MCCC1, CTH, UPP2, INPP4B, UGT2A2, POLR2I, CYP7A1, PCK2, B4GALT6, NDUFB4, INMT, GALK1, LDHAL6A, GSR, FUT8, SETMAR
Column: IMO2-3-e70121-s002.xlsx-S2-Unnamed_38

Genes (26): ACAT2, DGKB, PLD4, ENTPD8, SUV39H1, IL4I1, GLB1, LDHC, CYP4F3, ADH7, IDH1, CYP2C9, PLD1, CYP2D7, MCCC2, B4GALT1, PIKFYVE, LDHAL6B, UPP1, GALT, ADH5, POLR2L, NDUFB5, UGT2A1, SDS, GUSB
Column: IMO2-3-e70121-s002.xlsx-S2-Unnamed_39

Genes (26): AUH, ALDH4A1, PIP4K2C, B4GALT2, GALE, SUV39H2, SDSL, POLR2J, HCCS, CYP2C18, ADH1A, AOC1, CYP2D6, NDUFB6, ACAT1, LTC4S, ENTPD1, UCK1, ADH6, LDHA, DGKH, UGT8, IDH2, ADH4, UGT2A3, PLD2
Column: IMO2-3-e70121-s002.xlsx-S2-Unnamed_40

Genes (26): PLD3, PMM2, LDHB, DGKG, ADH1B, CANT1, B4GALT3, NDUFB7, ALDH2, CAT, SRR, UGT2B17, UCK2, GGT1, PIP4K2A, HSD11B1, GALC, PGD, HMGCL, ADH5, CYP2S1, CP, POLR2J3, KMT5C, ALDH18A1, GAL3ST1
Column: IMO2-3-e70121-s002.xlsx-S2-Unnamed_41

Genes (24): LAP3, CYP3A4, UGT2B11, PIP4K2B, KMT5B, ADH1C, GGT5, ST6GAL1, GAL3ST1, ENTPD4, HMGCLL1, PMM1, ALDH3A2, NDUFB8, CBR1, POLR2J2, UCKL1, G6PD, LDHC, LPCAT2, HEPH, ADH6, DGKQ, PLD4
Column: IMO2-3-e70121-s002.xlsx-S2-Unnamed_42

Genes (24): ALDH1B1, POLR2K, P4HA2, GMPPB, ARSA, LCAT, PLCB1, MDH1, NDUFB9, ST6GAL2, UGT2B28, TXNDC12, LPCAT1, TK2, CYP3A5, GPX6, EZH1, ADH7, ENTPD5, ALDH3B1, OXCT1, FXN, DGKK, CBR3
Column: IMO2-3-e70121-s002.xlsx-S2-Unnamed_43

Genes (23): ENTPD6, ALDH7A1, OXCT2, NEU1, GPX7, GPX6, CYP3A7, PLA2G10, MGAT3, UGT1A6, PAFAH1B1, POLR3A, ADH4, TK1, EZH2, MDH2, P4HA3, NDUFB10, UGT2A1, PLCB2, GMPPA, ALDH3B2, DGAT1
Column: IMO2-3-e70121-s002.xlsx-S2-Unnamed_44

Genes (23): UMPS, P4HA1, PLCB3, ALDH1A3, NUDT16, NEU3, UGT2A3, CYP3A7-CYP3A51P, GMDS, POLR3B, GPX2, PAFAH1B2, ADH5, AACS, NDUFB11, SDS, MGAT4A, DGAT2, GPX7, ALDH9A1, PRDM2, PLA2G2D, UGT1A4
Column: IMO2-3-e70121-s002.xlsx-S2-Unnamed_45

Genes (22): MPI, PRODH2, SDSL, PLCB4, GPX2, ALDH3A1, ACAT2, PLA2G2E, NDUFC1, POLR3C, NEU4, GPX3, ITPA, CYP4A11, CMPK1, ADH6, UGT2B17, PAFAH1B3, MGAT4B, PRDM6, MOGAT3, UGT1A1
Column: IMO2-3-e70121-s002.xlsx-S2-Unnamed_46

Genes (21): PLA2G3, FCSK, AKR1A1, NDUFC2, MGAT4D, GPX1, PRDM9, POLR3D, UGT2A1, CEL, PLA2G7, UGT2B11, UGT1A3, GPX3, NEU2, GOT1, MAOB, RRM1, PLCD1, XDH, ACAT1
Column: IMO2-3-e70121-s002.xlsx-S2-Unnamed_47

Genes (21): NUDT2, NDUFC2-KCTD14, UGT2A3, ALDH2, RRM2B, PRDM7, FPGT, PLCD3, GLA, HMGCS1, PLA2G2F, MAOA, GPX1, GPX5, UGT2B28, PNPLA2, GOT2, MGAT5, PAFAH2, UGT2B10, POLR3E
Column: IMO2-3-e70121-s002.xlsx-S2-Unnamed_48

Genes (19): PLA2G12A, CAMKMT, AOX1, ALDH3A2, UGT1A6, HMGCS2, MGAT5B, HOGA1, GPX5, POLR1C, GMPS, SDHA, PLCD4, GFUS, GPX8, UGT1A9, UGT2B17, PNPLA3, RRM2
Column: IMO2-3-e70121-s002.xlsx-S2-Unnamed_49

Genes (17): UGT2B11, GPX8, CYP2E1, DAO, UGT2B7, NME6, POLR3K, PLA2G12B, PLCE1, UGT1A4, SDHB, UGT2A1, MGAT4C, TMLHE, PNLIP, GMPR, ALDH1B1
Column: IMO2-3-e70121-s002.xlsx-S2-Unnamed_50

Genes (16): ALDH2, ALDH7A1, POLR1D, SDHC, UGT2B28, UGT1A1, UGT2A3, UGT1A10, GMPR2, PLCG1, NME7, CYP2J2, L3HYPDH, PNLIPRP1, PLA2G1B, GPX4
Column: IMO2-3-e70121-s002.xlsx-S2-Unnamed_51

Genes (15): PNLIPRP2, PLCG2, UGT2B17, NME2, UGT1A3, ALDH3A2, SDHD, POLR3H, ODC1, ALDH9A1, UGT1A6, GDA, CYP2U1, PLA2G5, UGT1A8
Column: IMO2-3-e70121-s002.xlsx-S2-Unnamed_52

Genes (15): UGT1A4, POLR3GL, PLA2G2A, UGT1A5, ALDH1B1, PLCZ1, GUK1, NME4, PNLIPRP3, UQCRFS1, SRM, UGT2B11, ALDH3B1, UGT2B10, CYP4A11
Column: IMO2-3-e70121-s002.xlsx-S2-Unnamed_53

Genes (15): ALDH9A1, UGT2B28, POLR3G, SMS, PLCH1, LIPC, PLA2G2C, NME1, ALDH3B2, UGT1A1, PKM, CYP2C19, UGT2B15, UGT1A9, MT-CYB
Column: IMO2-3-e70121-s002.xlsx-S2-Unnamed_54

Genes (15): PLA2G4E, CYC1, UGT1A3, PKLR, POLR3F, ALDH1A3, RRM1, LIPF, CYP4F8, PLCH2, UGT1A7, NME3, UGT2B7, BBOX1, UGT1A6
Column: IMO2-3-e70121-s002.xlsx-S2-Unnamed_55

Genes (15): UGT2B10, ALOX12, LIPG, UQCRC1, RRM2B, PLA2G4A, IMPA2, UGT2B4, UGT1A10, NME1-NME2, UGT1A4, PLOD1, RRM1, ALDH3A1, POLA1
Column: IMO2-3-e70121-s002.xlsx-S2-Unnamed_56

Genes (15): ALOX12B, UGT2A2, LPL, UGT1A8, JMJD7-PLA2G4B, PLOD2, UQCRC2, ACSS1, DUT, RRM2B, UGT1A9, IMPA1, UGT1A1, POLA2, RRM2
Column: IMO2-3-e70121-s002.xlsx-S2-Unnamed_57

Genes (14): PRIM1, BPNT2, UGT2B7, AGK, PLOD3, PLA2G4B, COMT, RRM2, UQCRH, ACSS2, UGT1A3, MPO, UGT1A5, ALOX15B
Column: IMO2-3-e70121-s002.xlsx-S2-Unnamed_58

Genes (14): UGT2B15, CDIPT, GALM, NAT2, CYP2B6, LRTOMT, PRIM2, UGT1A10, PLA2G4C, MGLL, DGUOK, UGT2B10, UQCRHL, COLGALT1
Column: IMO2-3-e70121-s002.xlsx-S2-Unnamed_59

Genes (14): UQCRB, UGT1A8, MOGAT1, COLGALT2, POLR1A, POLD1, HSD17B3, PGM1, ISYNA1, CYP2C8, UGT1A9, NAT1, UGT1A7, PLA2G4D
Column: IMO2-3-e70121-s002.xlsx-S2-Unnamed_60

Genes (12): UGT2B7, PLA2G4F, CYP2C9, MOGAT2, UQCRQ, UGT2B4, POLR1B, PGM2, UGT1A5, CYP2E1, POLD2, INPP1
Column: IMO2-3-e70121-s002.xlsx-S2-Unnamed_61

Genes (12): PLA2G6, POLR1H, GLA, G6PC1, INPP5K, UGT2A2, POLD3, EPHX2, UGT2B15, GSTA5, UGT1A10, UQCR10
Column: IMO2-3-e70121-s002.xlsx-S2-Unnamed_62

Genes (11): POLR1F, POLD4, G6PC2, CYP3A5, ALOX15, UQCR11, UGT1A8, UGT1A7, GSTA2, PLB1, INPP5J
Column: IMO2-3-e70121-s002.xlsx-S2-Unnamed_63

Genes (10): INPP5A, GSTA4, COX10, AKR7A2, G6PC3, PLAAT3, UGT1A5, UGT2B4, POLE, POLR1E
Column: IMO2-3-e70121-s002.xlsx-S2-Unnamed_64

Genes (10): UGT2B15, UGT2A2, MINPP1, LPCAT2, POLR2A, ADPGK, AKR7A3, POLE2, MT-CO3, GSTO2
Column: IMO2-3-e70121-s002.xlsx-S2-Unnamed_65

Genes (10): GSTM4, ITPKB, RETSAT, MT-CO1, POLR2B, POLE3, LPCAT1, BPGM, UGT1A7, ALDH3B1
Column: IMO2-3-e70121-s002.xlsx-S2-Unnamed_66

Genes (10): LPCAT4, CYP27C1, POLR2C, ITPKA, GSTT2, MINPP1, UGT2B4, POLE4, ALDH3B2, MT-CO2
Column: IMO2-3-e70121-s002.xlsx-S2-Unnamed_67

Genes (9): GSTT1, LPCAT3, POLR2D, UCK1, UGT2A2, PCK1, ITPKC, ALDH1A3, COX4I2
Column: IMO2-3-e70121-s002.xlsx-S2-Unnamed_68

Genes (9): ALDH3A1, LYPLA1, COX4I1, ITPK1, GSTM3, CYP1A2, PCK2, POLR2E, UCK2
Column: IMO2-3-e70121-s002.xlsx-S2-Unnamed_69

Genes (8): UCKL1, CYP2E1, COX5A, POLR2F, MGST1, PLA2G15, ADH1A, IPMK
Column: IMO2-3-e70121-s002.xlsx-S2-Unnamed_70

Genes (8): NT5C2, MGST3, CYP2C8, COX5B, IPPK, ADH1B, LYPLA2, POLR2G
Column: IMO2-3-e70121-s002.xlsx-S2-Unnamed_71

Genes (8): CYP2A6, NT5C1A, PNPLA6, MIOX, COX6A1, POLR2H, ADH1C, GSTP1
Column: IMO2-3-e70121-s002.xlsx-S2-Unnamed_72

Genes (7): ALDH6A1, PNPLA7, GSTM1, NT5C1B, ADH7, COX6A2, POLR2I
Column: IMO2-3-e70121-s002.xlsx-S2-Unnamed_73

Genes (7): GSTM5, COX6B1, TPI1, ADH4, POLR2L, GPCPD1, NT5C
Column: IMO2-3-e70121-s002.xlsx-S2-Unnamed_74

Genes (6): NT5M, CHAT, POLR2J, MGST2, ADH5, COX6B2
Column: IMO2-3-e70121-s002.xlsx-S2-Unnamed_75

Genes (6): GSTA1, POLR2J3, ADH6, ACHE, COX6C, NT5C3A
Column: IMO2-3-e70121-s002.xlsx-S2-Unnamed_76

Genes (5): POLR2J2, CHKA, COX7A1, NT5C3B, GSTM2
Column: IMO2-3-e70121-s002.xlsx-S2-Unnamed_77

Genes (5): CHKB, COX7A2, NT5C1B-RDH14, GSTA3, POLR2K
Column: IMO2-3-e70121-s002.xlsx-S2-Unnamed_78

Genes (5): GSTO1, PHOSPHO1, NT5E, COX7A2L, POLR3A
Column: IMO2-3-e70121-s002.xlsx-S2-Unnamed_79

Genes (5): COX7B, PCYT1B, POLR3B, GSTT2B, UPP2
Column: IMO2-3-e70121-s002.xlsx-S2-Unnamed_80

Genes (60): SLC25A13, HSP90AA1, MTHFD2, ACAT1, OSBPL7, AK2, PDK4, ALDH3B1, PAX6, DCN, SLC52A3, PRKAR2B, ACACB, AHCY, RETSAT, PSMB1, RRAGD, SLC2A3, PNPLA4, IDS, ALDH18A1, CASR, LAS1L, ELOVL5, COASY, GSTZ1, SLC19A2, ARSD, CUBN, PRSS3, CSF2RB, IYD, SLC6A7, ADGRF5, DNM2, HS3ST1, DPM1, NFYA, CYP24A1, CPB2, GCLC, PRKACA, RPS20, CD38, NDUFAB1, AKR1B1, MRI1, CD44, COX10, MCCC1, MLXIPL, ST3GAL1, IL4I1, NT5C2, ATXN3, PHKA2, CROT, MTMR7, TSPOAP1, PON1
Column: IMO2-3-e70121-s002.xlsx-S3-Table_3_1

Genes (69): UPP2, IDS, ABHD5, CUBN, GRM6, NADK, ASNS, ELOVL1, AACS, MDH1, SARS1, SREBF1, CMA1, ACSM3, FAH, ST3GAL1, INPP4A, GPC1, PRKACA, MTAP, PPP2CB, GYG2, RBM5, MCCC1, NR1H4, SLC5A5, GDE1, PSMC4, CYP51A1, QDPR, HSP90AA1, SFTPA1, ACACB, SLC46A1, COX15, COQ9, CTH, BCKDHB, PCK1, B4GALT7, ST3GAL6, HEXB, ALDOB, CKM, PDK2, ISL1, PCCB, PRKAG2, SLC25A19, ABCC8, ACP5, RRM2B, CYP26B1, OAT, ABCC1, SLC25A13, MTR, ALOX5, ARSD, GSTO2, VNN1, LMCD1, ACAA1, CREBBP, ABCB1, GCLC, STARD3NL, DCN, LRP2
Column: IMO2-3-e70121-s002.xlsx-S3-Reactome_stored_metabolism-associated_genes_in_82_pathways_source_from_Zhang_et_al_2022_1

Genes (77): PYCR3, AGK, ALDH3A2, FMO3, IDS, SFTPD, GUK1, NUP160, TAS2R8, ALAS1, CTSG, ABCB4, NAALAD2, INPP5A, PSMB1, DLD, CAV1, DPEP1, SLC52A1, UPF1, OXCT1, GNMT, IL4I1, GALC, CTSA, XYLT2, DCN, PHKA1, PRKACB, MTHFD1, ST3GAL1, SLC22A2, ELOVL1, PPP2R1A, RPL26L1, VCAN, ST3GAL6, AKR1B1, ADCY2, CYP46A1, MLX, DGAT2, CUBN, MPC1, RETN, IGF1, PON1, SLC23A2, TP63, SLC19A3, MTMR7, ADIPOR2, COQ5, PCCB, ADA2, MCCC2, SLC6A12, KHK, SI, CPT1A, ASRGL1, HEXB, CREBBP, ABCD1, RDH11, PRSS3, HYAL2, LGMN, CYP26B1, ABCD4, PIK3C2A, TYMP, PTGS2, TXN2, TPO, PSMA4, VNN2
Column: IMO2-3-e70121-s002.xlsx-S3-Table_3_2

Genes (80): PFKFB1, ARSF, GLS, SPR, NDUFAB1, SORD, TPK1, RAB27A, PSME4, ADSS2, CACNA2D2, GAMT, HLCS, CS, ACOT8, IP6K2, CYP24A1, HEXB, PPP2R5D, HAGH, MED24, TBXAS1, RETSAT, SLC2A3, ST6GALNAC1, DBH, PNPLA6, B4GALT7, ELOVL3, OSBPL3, AASS, ACSS3, FOLH1, PCBD1, HAO1, TSPOAP1, PDZD11, WASL, GALC, PANK3, GNB1, CSF2RB, RFK, XYLT2, TIGAR, RPL18, SCLY, GYS1, TAS2R10, SFTPC, THSD7A, SLC34A2, GCK, ABCC2, MTRR, IDS, MTHFD1L, DCN, B4GALT1, PPARD, MAPDA, HMMR, CROT, ABCG2, HSD17B2, TPR, MTR, GZMH, HGD, CYB5R3, PYGM, NMRK2, PRKACA, GPC4, ACOX3, POLR2J, PIK3C2A, AHCY, UBE2I, ACLY
Column: IMO2-3-e70121-s002.xlsx-S3-Reactome_stored_metabolism-associated_genes_in_82_pathways_source_from_Zhang_et_al_2022_2

Paper: PMC13674391 (part 1 of 3)
